Paper: PMC8113310
Gene lists read by software from the paper's tables and supplementary files (Rummagene). Names were converted to human gene symbols, whatever the organism studied; row order is not kept.

Column: 401_2021_2306_MOESM12_ESM.xlsx-G4_circRNA_biomarkers-Gene
Caption: Supplementary file12 (XLSX 12 KB)
Genes (11): LMBRD1, UBE2K, EXOC6B, SOS2, SLAIN1, AFF2, ANKRD17, CAP2, CCDC7, MYO10, MAPK8

Column: 401_2021_2306_MOESM13_ESM.xlsx-disc_G3_circRNA_biomarkers-Gene
Caption: Supplementary file13 (XLSX 14 KB)
Genes (5): FCHO2, UBE2Q2, CEP70, RHBDD1, SEMA3C

Column: 401_2021_2306_MOESM13_ESM.xlsx-val_G3_circRNA_biomarkers-Gene
Caption: Supplementary file13 (XLSX 14 KB)
Genes (17): UGGT2, CLASP2, SLC8A1, EYS, ZDBF2, DNAH14, FMN1, AHI1, TAFA4, USH2A, ANO2, CACNA2D1, RIMS2, SATB1, FSTL5, NRG1, AGTPBP1

Column: 401_2021_2306_MOESM9_ESM.xlsx-subtype-specific_circRNAs-Gene_symbol; 401_2021_2306_MOESM6_ESM.xlsx-ttest_healthy_mb_full_annnot-Gene
Caption: Supplementary file9 (XLSX 3395 KB)
Genes (2462): R3HDM1, ESYT2, CSNK1G3, DHTKD1, DCAF6, CNIH4, DDX21, DOP1B, CLIP4, RPH3A, ARHGAP26, CAPZA1, ZNF81, TRMT11, FAM171A1, PHF12, ATAD2B, SLC25A13, ETFA, CAMSAP1, DOK5, HEATR5B, NIPSNAP2, AVL9, TMEM144, NTNG1, ADARB1, ZNF577, HNRNPLL, NARS2, MED13, PSMD5, SSR1, TOGARAM1, DNAJC6, TAF15, FN1, KCNB2, KIDINS220, TRAPPC8, CHD2, AFF3, ARID1B, SLC35D2, EPB41L5, DRC1, UBXN2A, RNF130, RNF13, ST18, SIRT5, RIPK1, RPS6KA3, PRCP, PRRG1, UNC79, ATXN3, TTLL11, TCF12, MVP, NEDD4, MLLT3, SPAG16, CCDC7, AGL, TRIM36, RNF19A, TRIP11, TENM3, KDM1B, MOB1A, REPS2, PDC, ACACA, BMPR2, PHKG1, KIF15, ITGB3BP, CACNB2, HACE1, USP48, PRKG2, CAPRIN1, HOMER1, RNF10, NFXL1, SACS, KIF16B, PPA2, SCNM1, PPFIA1, FMN1, TBC1D1, ZNF268, STARD10, KAT2B, MTA3, CLASP2, SMC1A, ARHGEF10L, TASOR, FNBP4, OTUD3, CIZ1, BTAF1, FBXL13, PDE1C, COPG2, TMTC2, HAT1, COBLL1, MYBL1, AXL, YEATS2, GALK2, GOLGB1, NEIL3, PHF3, TSPAN15, FSTL5, LRBA, PTPRM, GABPB1, CNOT2, STX18, PRUNE2, ATG4C, NCKAP1, NETO2, XPO1, ZCWPW2, ERGIC1, GANAB, AKT2, TFDP2, SYNE2, PHLPP2, HDGFL3, ERICH1, VAMP3, TOP6BL, GUCY1A2, SATB2, ABCC1, BTBD7, PHF14, LRRC49, CLYBL, GNAL, RNF111, FADS1, NAA35, GUSB, RALGPS1, ATP2B4, POLE2, METTL8, NBAS, CHSY1, MYT1L, FBXW4, IFT88, EPB41, ATP2B1, SETDB2, USP13, CDH22, TRIM2, ACSL6, PRRC2C, ZNF512, EZH1, DRC8, TRAPPC6B, BTBD10, FOXP1, PAPOLG, DHX29, FKBP5, GDPD1, TXNDC16, USP8, B4GALT6, LEF1, RBL2, IFT172, MAGI3, RRP36, AKAP7, G3BP2, SFMBT2, PCDH17, SMARCC2, NCOA6, PDS5B, GIGYF2, TRRAP, MED6, RFX3, KITLG, MYO9A, BICRAL, TUT7, TSPAN14, RALGAPA2, SMC4, ADNP, YTHDF2, NLK, NRXN3, SEC23B, PRKRIP1, TRIO, MED1, SHKBP1, LNPK, SRFBP1, ZNF778, MNAT1, AUH, POC5, FGD1, SBF2, CCDC148, CADPS, KCNN2, KCNH7, KRABD5, EDIL3, NPHP3, PAPSS1, APBB2, MADCAM1, ERI3, DCAF7, PSD3, HP1BP3, RB1CC1, MACROH2A2, CHN1, FMN2, ASH2L, RLF, SLC33A1, FXR1, GPN3, MANBA, TBCE, MAD1L1, KLHL3, NSMAF, TBC1D32, ZNF823, HPS4, MFSD8, BABAM1, PHIP, FBXL5, XRN2, AKAP9, ACAP2, BNIP2, SNX11, TANC2, SMCHD1, PRKDC, YIPF7, CACNA1C, CHIC1, EPN2, SETD3, DNM3, RAD51C, PRPF40A, AKAP11, NCOR1, CPEB2, UBASH3B, PDS5A, RAB23, ZDHHC21, VPS35L, RIMKLB, DYNC1LI1, PPP6R3, FKBP8, RSPO3, SDHAF2, ZNF124, TBC1D14, MAP3K5, PPP1R9A, DYNC1H1, WDR17, AKT3, NME7, CNTLN, ACOT8, ECSIT, TENM1, ASPH, EIF4G3, PGD, PPP1R21, EML1, PAPOLA, ATP23, CD99L2, CHD1L, PBX4, IPO9, AFG3L2, ADGRA3, CERKL, WDR33, NR1D2, NKAP, NUCB1, PHF6, STAM2, PHACTR1, COPA, PSEN1, ATAD2, FNDC3A, OGA, USP9Y, MDGA1, APC, PPP4R1, AFAP1, SOX6, CEPT1, APPL1, SLC8A2, MAPRE2, OTUD4, INTS13, MAP4, CCDC9, FBXW7, SEC63, DGKB, ITCH, DISP3, KAT6B, ST3GAL3, BOC, FRYL, NPHP1, PATL1, CDK19, TAF6L, TMEM192, ANKLE2, GPHN, MAPKAP1, PARD3, ZNF569, EIF3B, H2AZ2, ETNK1, ANO2, PLAAT1, SCAPER, PLPBP, HMGCL, PIKFYVE, FBXO7, NBEA, RAB3GAP2, NEK9, NLGN4Y, DYRK1A, RPN2, CNTROB, SH3GL3, ARID1A, USP6NL, TMEM232, HCN1, SH3GL2, PDE11A, NECTIN3, UPF2, VPS37A, FAM117B, C14orf39, PHF21A, FBXL20, PRORP, FBXO9, ANP32E, CHD9, ATP11C, TMEM209, ANKHD1, IFT74, ARF4, PLN, CHD4, SWT1, CACNA1B, AGO4, PTPRO, DIS3L2, LARP4, RUNX1T1, GPALPP1, VRK2, SP3, SNTB2, SETBP1, BPTF, PDE4D, ATF7IP2, SLC39A8, SDF4, EVI5, TSN, GPBP1L1, KLHL1, VCAN, CTNNA1, GABRG2, APLF, GAB1, MSRA, EXTL3, EIF3E, NFIB, ZNF418, TARS3, DMD, RFX7, LRRC7, YTHDF1, DPY19L1, ANKRD36, TMEM50A, KIAA0319L, RAD23B, ZCCHC2, MYO5A, MEF2A, KCTD4, CLEC16A, PLCE1, MBTD1, LMTK2, DYNC1LI2, SRBD1, RPS6KA6, CUX1, GSPT1, RAB21, DARS1, ZBTB11, CFAP57, LRP6, BRAF, SRPK1, CADM1, UBE2C, ASAP2, CCSER1, HSPA4, RABGAP1, PHTF2, GTF2I, AFF4, BUD23, IP6K2, LARP4B, FARS2, TAF2, PAIP2, DGKI, ELMOD3, CYP39A1, RIMS1, POLK, GRIK2, LIMCH1, ELMOD2, CEMIP2, TMEM268, PCMT1, COCH, UGP2, AEBP2, HAUS6, MYBL2, CYFIP2, POU5F1B, DENND6A, COLEC12, ARFGEF3, EPHA7, POGZ, DHX8, CPSF2, MTDH, TUT4, AMD1, DENND5B, PAK2, DHPS, HELLS, SLC30A7, DYNC2H1, RBM39, AFF2, RINT1, PGAP3, RBM5, LCA5, LMBRD1, QKI, FANCC, POU6F2, PDGFD, CNTN1, CEP85, FAM13B, EEFSEC, POLR3A, SLC15A4, ATP5PO, RNF144A, SPICE1, USP54, STX5, TASP1, SLC25A24, NDUFB2, VPS13C, NAA15, DPYD, CEP89, ADCY1, BARD1, GALNT17, EXOC6, OSBPL11, ADAM32, ZMYM5, SCFD1, SLC30A9, SPAST, GCN1, BAZ1B, SLC20A2, PHF20, JMY, WDFY3, ACSL3, ZNF362, PIK3R3, FPGT-TNNI3K, EIF3D, PANK3, ARID4B, PITPNB, PSME3, ABI2, UBE2J2, ACADL, TCF25, NNT, TACC1, RFC4, ILF2, GTF3C3, MAGI1, RBFOX2, QRICH2, EIF3M, PHC3, RPA1, GCFC2, UBE2G1, KCNH5, VPS50, L3MBTL4, TIMMDC1, SNX14, AFTPH, NELL2, ATG7, HIPK3, UBE2D2, ZNF382, CRCP, CLASP1, VPS13A, MYO10, SUV39H2, UBR5, IPO7, MID2, GABRB2, RSRC2, PLXNA2, TRA2B, NRF1, GIT2, LBR, SUCLG2, STPG2, COPS2, RANBP17, ZNF398, TMEM165, RHOT1, CACNA2D1, KRIT1, ARMH3, CSNK1G1, PSMD1, SYN2, KTN1, KCNMA1, HTT, DMXL1, MTCH2, GALNT13, EXOC5, GLG1, CAMKMT, RMDN3, DENND4C, KCMF1, SMAP1, MSANTD3-TMEFF1, PLOD2, IQCK, MMS19, SLC39A6, WWC3, TXNL4B, SMARCA1, BCAS3, NLGN4X, EYA1, MSH3, AK9, PDPN, ASTN2, CLIP2, DAB1, CDK14, ZC3H12C, PBX3, RPS6KC1, SLC11A2, LRRC40, PAFAH1B2, NAP1L4, SLC60A2, ZC3HC1, HDAC9, DNAJC1, NAPB, NFKB1, WSB1, RAVER2, PLCB1, POLA1, ZDHHC4, SECISBP2L, BROX, TMOD3, URI1, HECTD4, USP1, GSR, RBMS3, ZNF568, STT3B, CDR2, GRAMD4, VDAC3, SYNJ1, PSMC2, CHD6, DGKD, MDN1, SLC29A4, GAS2, PKP4, NDC1, CENPK, YME1L1, PRMT3, PATJ, PITRM1, DHX35, ASH1L, PKD2, TTC33, PRUNE1, BEND3, SNX1, SPATS2, CTNND2, BRIP1, TOM1L1, ERBB4, CBFA2T2, EBF3, DNTTIP2, CACNA1E, GNAI1, SLC16A7, MAST1, CARHSP1, MPHOSPH9, WNK1, CATSPERE, POMT1, PLCH1, CCDC171, TMEM39B, NDUFA13, FAM171B, CDS2, NCOA1, SEC62, PRKAA1, CAMLG, ITGB8, SANBR, PIK3CA, MED30, MAP4K5, MSL1, LRPPRC, TTL, DOCK7, ASB3, DCLK2, ZNF254, ZNF713, BIVM, PREX1, KCNH8, POLD1, STK38, RYK, NSD2, FOXN2, POC1B, LRP1B, ITFG2, RAB3GAP1, CLNS1A, PLEKHA5, FHIT, PTGR1, ARMC2, ZMYND8, MTOR, EFL1, GAS7, AKR1E2, ZNF423, TBC1D31, NFAT5, UQCRC2, AGGF1, MTO1, TFAP4, EIF3H, SMG1, KIF5B, CACUL1, SOBP, ZEB1, GDI2, FNDC3B, ZNF532, TBCK, FHOD3, SELENOI, PFKFB4, DCBLD2, MBD2, ICA1L, KCNH1, SPHKAP, USP42, KDM7A, SPAG9, ACER3, BNC2, CNTN6, MCF2L2, KIF20B, ARHGAP12, PCCA, DNAJC3, ARFGEF1, MINDY3, EML6, VRK1, RALGAPA1, SLC26A7, LYST, YPEL2, ANAPC7, SIMC1, DDX6, SDCCAG8, SLC38A9, NEK7, GNAQ, QTMAN, DROSHA, SEZ6L2, SAMD3, TSLIG1, CORO1C, ITPKC, GAPVD1, DTWD2, GARNL3, STON1-GTF2A1L, GLIS2, AMPH, GOLPH3, LUC7L2, TAOK1, PIAS2, HMGCS1, TTC29, STAU2, XPNPEP3, SLC9D1, PTPRK, NUDC, SF3B1, DNAAF11, SMC3, SRCAP, CPNE3, PPP2R3A, PTPN4, ABLIM1, EPC2, RBM34, DPP8, CDC73, P4HB, MYO16, PAK1IP1, ZNF430, GULP1, MCC, AURKA, SLC12A2, CCDC40, MED13L, ALS2, FLNB, ADAMTS18, PCNX2, PEX6, UBP1, ELAVL2, DZIP3, BAZ2B, NAB1, DCC, RSBN1L, SCP2, TTBK2, DDX17, ANKIB1, SPIDR, SLC4A5, ATRNL1, LRR1, CNOT6L, PCCB, TET2, TRMT44, ACVR2A, ZC3H7B, FNIP1, ARID2, PALS1, HERPUD2, ATR, STAM, CEP295, AASS, UBAC2, CCDC18, SNTG1, BLTP3B, DHX36, RB1, ZNF827, PTBP2, CDKL3, COQ7, ST7, CACNB4, RABGEF1, CCDC91, BIRC2, SLC8A3, SLX4IP, SPATA7, ZC3H6, UTRN, AFF1, IDE, MAN1A2, C2CD5, RPRD1B, UQCC1, HPS5, BACH2, SUPT5H, AKAP10, KCNK2, FANCM, TUSC3, MTREX, SGMS1, FER, DPP10, PDIA3, DENND1A, SEMA4G, CLK1, OTUD7B, ENOPH1, ZDHHC17, POLD3, EGLN1, AARS1, SMAD2, ZNF652, LZIC, SENP6, ERC2, NF1, FBXL2, NPLOC4, GFRA1, CCDC14, COL21A1, PIGN, APLP2, TMEM138, MACO1, CAMK4, WDR26, UBE2K, MFN1, SIAE, N4BP2L2, SLF1, ATP8A1, CENPU, RBM33, WNK3, ACTR6, FCHO2, GPC6, RMDN2, ZNF236, EIF4ENIF1, SLC41A2, TMTC3, ZFR, NPEPPS, FAT3, KLHL8, FRMD4A, AMN1, MBOAT2, TMEM135, RBM27, CRPPA, HIP1, FRY, ITFG1, CNOT10, ZMPSTE24, CDKAL1, FREM2, WDR20, TRA2A, RSRC1, TEX10, SYNE1, ZCCHC14, PLPP4, BAZ1A, PPP1R12A, ATF7IP, TJP1, NCOR2, SUMF1, GALNT7, SOAT1, CDYL2, DOCK1, METTL3, DOK6, AXIN2, DNAJC16, RTN4, AFDN, RDX, ATF2, SEPTIN9, ZNF730, FAM20B, PCLO, PPP1CB, PPP1R13B, FNIP2, MDM2, SUZ12, CEP290, SNX13, PPHLN1, PPM1D, CCDC82, NDST3, NEMF, ABHD2, PRSS12, CSPP1, MORC3, PPP2R3C, SCN8A, ADAM9, TBC1D5, TBC1D23, THSD1, RBL1, DOP1A, ATOSA, SNRK, PNISR, VASH2, MCTP1, PARN, MRPL30, CCDC126, RTN1, CRTC3, DACH1, DYNC2LI1, IPO11, USP3, SLC1A4, CHN2, GINM1, GNB1, HLTF, PELI2, SULF1, GIN1, UNC13C, KATNAL2, VPS13B, ZNF257, KHDRBS1, FBXL17, GOLGA1, HAUS1, KATNAL1, FAT1, HECTD2, PIAS1, TNIK, PRELID2, PKN2, VIRMA, TRDMT1, FOCAD, DDI2, NAA25, TRNT1, RAB7A, GCLM, ARL13B, EYA3, DPF3, USP30, CNST, FAM120A, BTBD9, CACHD1, MAPDA, TOP1, POLB, SCAF4, STXBP5L, PARD3B, RELCH, PTPRA, INTS2, SKIL, PHF20L1, IST1, FCHSD2, PRTFDC1, TPP2, PEAK1, NRG1, ABR, CLIP1, DNAI7, WDR41, RAB11FIP4, CEP192, COA1, GPR158, TET1, DNAJC5, SH3GLB1, ALAS1, RNF169, SIN3A, RNFT2, LYRM1, ZFY, NAPEPLD, DYM, PHF7, ZBTB10, RBM23, APOOL, SPATS2L, PPP3CA, SNAP23, FLVCR1, INTS6L, ERBIN, MAML3, ABHD17B, FANCB, EFCAB11, HNRNPM, RPRD1A, PDE3B, TRIM35, FARP2, ZKSCAN1, ZNF385B, NT5DC3, ANKAR, RASSF8, BRF1, NT5C3A, POLR3C, CLPX, ICA1, RALGAPB, AP3S2, DENND1B, THUMPD3, SRGAP2, FMNL2, USP32, SOCS7, REEP1, ANO10, TULP1, TTC39C, FAM169A, ARHGAP21, ACP6, EXOSC10, IQGAP1, MFSD11, SNX9, VPS13D, SLTM, DISC1, SLC25A26, OXCT1, UBE2Q2, GPR137C, EPHB1, XPO5, RFC1, SKA3, SMARCA4, DBP, FBXL3, ZNF608, NUP205, CACNA1A, PPIL2, ZMYM4, OGG1, WDR37, RASA1, SLC35F5, ARHGAP10, PDCD11, AHI1, NUP43, GLCCI1, SSH2, CCDC60, MAP3K1, NDST4, UNC13B, ATXN1, ADAMTS17, ADGRV1, DSCAML1, LIN54, YTHDC2, CTPS1, NTRK2, UBQLN1, AFG2A, SLC37A3, ELP2, CUL3, TBPL1, PROX1, CRY1, PPP2R2C, DDX1, USP24, SEC24B, SEC31A, ST3GAL5, PPP3CB, CGNL1, TRHDE, GABRG3, NUP35, ST6GAL2, EFR3A, PUM1, ARHGAP17, FSBP, ADAM10, TTC28, CANX, ETV6, TEX2, TRUB1, MIMS1, ATXN2, DHX40, ING5, PIP4K2A, PPP6R2, GNAO1, PPP4R3B, MTHFD2L, STIL, ALMS1, TFAP2D, CCDC62, PRRC2B, PIK3C2A, PPWD1, TMEM106B, PALMD, PAPPA2, BRCA1, SLC25A16, ABCD3, PLXDC2, GFM2, SEC23IP, SRSF4, DHX34, SYNRG, ADD3, AMBRA1, CFLAR, WDR47, HAUS2, ACADM, EMC2, BDP1, KPNA5, YIPF4, DIPK2A, AGO3, IFT81, SYCP1, MSANTD3, MACF1, RRAGD, RGS12, DNAJB12, ATP6V0A1, ZCRB1, PDE4DIP, CDK13, NMD3, RTN3, GABRB3, FLT3, ZFYVE26, DYNC2I1, GPATCH8, SCAI, PCM1, SUPT16H, CNPY3, ERC1, BOD1L1, SEMA3C, KDM8, GLT8D2, USP31, SLC30A4, ROBO2, CKAP5, POLI, SPIRE1, NFIX, ECPAS, MAPK1, ATP7A, CCT3, JHY, NUP54, MITD1, ZNF536, HOOK3, TOPBP1, STX6, FAM193B, SORCS1, RCL1, ZC3H7A, THOC5, CENPS, KLHL7, ZNF425, SCMH1, CARF, PPIP5K2, TLCD4, OCIAD1, DNAI4, UXS1, ATAD1, OGDH, LETMD1, KIF2C, EPHB4, AATF, GABPB2, ZFYVE9, MTSS1, LPGAT1, SLC4A7, ZBTB46, DNM1L, MGAT4A, PHF8, SETD5, SMURF2, STOX2, ATM, RIC3, CDH18, METAP2, GRM4, TIA1, PEX1, AGK, ZNF841, SAMHD1, SLC7A6, CRYBG3, SMARCD1, UTP18, HERC4, OMA1, PHACTR2, VPS36, ST7L, MPZL1, ZC3H14, PODXL, NDRG3, EBF1, ANKRD13C, ATF6, STAG2, CNTNAP5, MYCBP2, GOLIM4, ARIH2, KANSL1L, ST3GAL6, NRIP1, RGS7, LDLRAD3, LCORL, SIPA1L2, CERS3, PAN3, RANBP9, SULF2, RTTN, ARSB, ATRX, GTF2H3, UBA2, HMG20A, GOLM2, PHTF1, ATP9B, TMEM59, ARHGAP32, RYR3, MPP3, SAP130, STAG1, GRM8, ZFYVE1, FAM228B, MAPK9, CDK8, CTNNBIP1, SND1, MCU, KYAT3, ZNF644, FOXJ3, EHMT1, MPPED2, CREBBP, DNAJC2, B3GLCT, KLHDC1, SBDS, RAB2B, AAGAB, C2orf42, DRAXIN, SMYD3, MTMR3, USP25, VWA3A, NAXD, MTM1, PIGK, DTNB, SEPTIN10, GPATCH1, BRD10, SEC22A, RPS6KA5, TNFRSF19, TMEM38B, PLPPR5, ATP2C1, USP34, NUP107, RUSC2, SLMAP, ANKRD12, LRCH1, ANKRA2, SCAP, GLCE, SNRNP48, ANKRD42, NAA16, FBXW8, SLF2, CCSER2, TRAM1, RPGRIP1, RNF38, SLC6A3, CEP43, BLMH, PRKCB, DHX33, KDM5A, PAK5, HPCAL1, ATP8B4, SEC61A1, SMAD4, KDM4B, MELK, ZNF451, FGGY, ZNF766, RO60, TSNAX, MAP7, NEO1, CREBRF, KIAA1328, NOL4, LGR4, TBC1D30, DNAH14, TTC1, WDR59, KMT5B, ZNF148, LYRM7, ATXN10, RAB6A, IFT57, NINL, TNFRSF21, CPSF6, ERP44, TAB2, MTR, PLPPR4, MTNAP1, ARL6IP1, AMOTL1, ANKRD11, RPAP2, TAFA4, CSGALNACT2, ME2, PARP12, LMNB1, VPS45, SPG11, EP300, CERS6, TBC1D12, KDM5B, TBCD, FGD6, PRPSAP2, ITM2B, SLC16A10, RBFOX1, CWC27, CCDC66, PDE7A, KCTD3, KHDC4, TARS2, RARS1, FAF1, RASA2, SLC39A10, CTPS2, GLMN, TBC1D19, PTPRD, MAGI2, NUP98, SLC38A1, MMP24, INO80, WDR31, MARCHF6, STK39, MASTL, ARL3, CD46, CRBN, CNOT8, NOL12, ENGASE, NEK11, EHBP1, RTF1, KDM6A, CDKL4, CREBL2, CEP83, TTLL5, ZNF607, BRWD3, PSMD14, CCDC138, DMTF1, FAM216A, NRDC, MYH10, NIPBL, SDK1, SQLE, SHPRH, ORC5, PREX2, NUP153, AKAP6, RERE, BTBD8, C10orf105, HYCC1, FAM193A, ZMYM2, TMEM131, KMT2C, POLR2A, USP10, TRIP12, ANK3, MIER1, MAP2K5, CCT4, RNF115, ILKAP, PAX6, PLXNC1, EDC3, LUC7L3, WDR1, NSD1, UBE3A, CREB1, HERC2, NEK1, STX17, ZGRF1, SYT14, SSBP2, RAB2A, RHBDD1, CNKSR2, FIP1L1, STK33, UBR4, ARHGEF26, ZBTB8A, RELL1, ANO4, TRPM3, CEP95, FGF14, COX5A, DOCK11, MLH3, PTK2, SCLT1, ARL8B, RNGTT, PRKACB, ZSWIM5, WASHC3, TANK, STRN3, TOP2A, THAP4, CPEB3, MAP2K4, AP1G1, CDC14B, GATAD2B, CAPS2, CEP70, CPLANE1, MIB1, IFNAR1, DEK, RAB3IP, CCDC88A, TMEM67, DNMT1, DERL1, SORBS1, PSME4, ADAMTS13, SCCPDH, TSG101, GRIK1, SHOC2, SCAMP1, SLC8A1, GRIK5, RNF220, TLL1, PPIL3, LARP1B, ARIH1, HECW1, ZBTB44, ZSWIM6, EEF1AKMT1, CASP8AP2, MGA, GXYLT2, PRICKLE2, SPECC1L, RALY, FAM120B, RNASEH2B, CBX7, CUL5, ELF2, USP33, AGO2, LTN1, SESN3, MPDZ, PCNX4, SIRAL2, ARMH4, SESTD1, APP, ZBTB35, PPP2CA, TM7SF3, DAP3, ESCO1, PLCL2, STK3, PLEKHM3, PDE8A, DDX3Y, TENT2, KLHDC10, KDM3A, DIS3, FAM135A, YY1AP1, GRAMD1B, NCOA3, SENP1, ZBTB20, NPAT, CCT2, PIP5K1C, BBS9, GDAP1L1, PHKB, FGF12, UBN2, GTF3C5, FYN, RDH11, TEAD1, PUS7, IFT46, CLOCK, DEGS1, CDH23, CSRNP2, TMEM132C, ELP3, XKR9, SGPL1, CEP350, PNN, LRWD1, DMGDH, CNTN4, SMARCB1, TTC8, RASGRF2, KIAA1958, DIAPH3, AGPAT5, PHYH, MLLT10, SHQ1, TRAF5, RNF168, ATF1, SEMA3A, OBI1, ZNF420, TRIM37, MTRF1, TMEM245, FGD4, NUSAP1, EFCAB13, TMCC1, TNKS2, ATG2B, FARSA, ABCA1, CCAR1, JAK2, ASAP1, HDAC5, BRINP1, BRINP3, MYRIP, DTNA, SV2B, EIF2AK1, NPAS3, WDR44, AP5M1, ZCCHC4, NSUN2, SENP2, HABP4, XRCC5, FBXL4, METTL9, COG6, CCDC47, RNF216, ATL2, SPIN1, ZFHX3, ARHGEF9, FCSK, TMEM116, BEND6, ATP13A3, SCN9A, GOLM1, ARFGAP3, RAB27A, SEZ6L, CMPK1, ABL2, GDAP2, KIF1B, AP2A2, SUN1, ATAD5, CEP57, CRAMP1, SYNDIG1, RELN, SNCAIP, IGF2R, RBBP8, PUM2, CLHC1, PSPC1, NDUFS4, MAGOH, DPYSL2, NIPSNAP3A, GRK4, SEPSECS, ZMYND11, MCM6, SLAIN2, ATE1, SEMA4B, THOC2, RANBP2, TMEM87A, ERCC6L2, TRPM7, WDPCP, RC3H2, TM9SF3, FBXO30, DTL, AP3B1, MRE11, PEX13, ZNF483, ZNF277, PSMA4, TMOD2, THADA, KANK1, APPBP2, KDM1A, MED12L, IRAK3, RUNX2, ANKS1B, SPEN, GPR155, TPCN1, UTP4, CWF19L2, ZNF800, MTCL2, DYNC1I1, HECW2, PDCD4, NCKAP5, REEP3, DCUN1D4, ANKRD26, CCT6B, MRPS35, TNRC6C, PCMTD1, ADAMTS6, GSK3B, TRIP10, MTCL1, FASTKD1, DCAF17, PRIMPOL, EXOSC1, CACNA1F, JADE1, FOXK2, NALCN, ARHGAP5, UIMC1, GRB10, CUL2, GLI1, SMAD5, ATP11B, ITSN1, SPECC1, CBFB, TMED2, PHACTR3, RAPGEF5, NCOA2, CCDC77, DEPDC1B, BMPR1B, TRIT1, ZNF292, TULP3, CDCA7, ACBD6, BACH1, NFATC3, BRWD1, IGF1R, YAF2, ZFX, GOLGA4, TMCC3, MARK4, LRCH3, MARK1, PTCD3, OXNAD1, DCAF12, CCNB1, FHIP2A, ANO5, CARMIL1, TM9SF2, LUZP2, DECR1, REPS1, ZCCHC17, PDE10A, NEDD4L, CDC27, GPR161, NBEAL1, NUP155, GPATCH2L, ENC1, SLC9C1, CAP2, SMARCAD1, SLK, KPNB1, CAPRIN2, MND1, ZNF74, RCAN3, EML5, SAFB, MRPL2, CATSPERT, ZNF346, SSR2, SCAF11, NTRK3, MID1, PAX3, GAD1, PAK1, STXBP4, PHAX, PHACTR4, PDHX, SEC24A, HIBADH, GPBP1, ESRRG, TRIM24, RNF180, ME3, CUL1, PDIA4, XRRA1, TRAPPC9, DRC11, IFNGR2, TTC13, ABCA5, SPG21, DIP2C, ZFAND6, HFM1, DENND2A, GGA1, ERMARD, PRPSAP1, BKGD, TUBGCP5, PMS1, QSER1, ATXN7, KNTC1, TSPAN18, MAML2, GMPS, R3HDM2, MAP4K3, ARB2A, UBXN7, ZC3H13, MFN2, RSF1, SMARCC1, LPAR1, NHLRC2, TUBGCP3, ADGRB3, VMP1, KREMEN1, FTO, KIAA1755, CHL1, ANKRD46, NUP133, SETD2, SOS2, RICTOR, ZUP1, ADPGK, TMEM38A, CARM1, CDC42BPA, TNPO1, FBXO11, PPP2R2B, KDM4C, MED17, PALB2, INTS8, RAD18, CCDC90B, ZNF462, EMSY, GREB1L, SYT1, ANKRD17, KLC1, NUP42, MARCHF7, UCHL3, ARHGAP18, ETV1, CRKL, ORC4, HADHB, ETV5, AP3D1, KMT2A, HIF1A, WAPL, SNX27, AQR, PCNX1, TTC3, SRPK2, SLC30A6, ZNF91, STX12, CSTF3, ROCK2, TPST1, CADPS2, KIAA1549L, CSE1L, PPA1, TNRC6B, NSUN6, PTPRN2, CSDE1, GLRX3, TMEM181, ASCC2, CCDC146, CCNY, ANK1, RSL1D1, DCLK1, ZNF638, MED24, OSBPL9, GRK3, HSPA9, PTPN12, GOSR1, SAFB2, UBE2R2, TRMU, LATS1, IBTK, RNF214, LCLAT1, MYSM1, PGAP1, PKN1, BBX, RBBP7, TMX4, ZFPM2, COP1, ZNF525, RBM6, MARF1, RNF149, MAPK8, DGKE, ZCCHC7, UBR3, EXT2, PEX5L, GRM1, TERF2, ZNF426, RIMS2, USP7, PIK3R1, LEPROTL1, REL, SLAIN1, PRMT5, INTU, DOCK3, COG3, DCP2, TSNARE1, ATP9A, GFPT1, NDUFS1, FANCL, BIRC6, C2orf76, CDC42BPB, PWWP2A, NOLC1, TMEM184B, ROR1, PAK3, DNAAF10, MAP3K9, EYS, MRPL47, ARFGEF2, UBE4B, ROCK1, NAALADL2, GGA3, CCDC134, MAP3K4, AUTS2, STXBP1, PLEKHM2, DNM2, TAX1BP1, UNC5D, MBD5, HIPK2, PCNT, CASK, UBE3C, SPPL3, RALYL, VEZT, WSCD1, AMFR, MORN2, ACVR1B, RASGEF1B, EAF2, ARHGEF19, UBXN4, PARP8, XYLT1, SMARCA5, GLS, IFTAP, TPR, NRCAM, MIGA1, CLVS1, COMMD1, MAN2A1, TMEM178A, UGGT2, HDAC11, KLF12, HERC1, ZMAT4, PSMB1, DNA2, DDHD1, TRPC1, RPRD2, KLHL24, CHD7, SEL1L3, TBCEL, CDIN1, PRDM5, ASCC3, GRHPR, ASXL1, UBAP2L, FBN2, BCLAF3, EPHA3, AGTPBP1, TCF20, ZFAND4, PICALM, KLHL5, SCAF8, CYTH1, IKBKB, RHOBTB3, CEP170, PSMA7, FAM53B, RABEP1, HMBOX1, ZNF528, MTUS1, CAMSAP2, ARHGEF7, SLC22A23, ZFC3H1, RREB1, SNX4, MSH2, MOB1B, TGS1, TANC1, BRAP, SPATA13, TADA2A, EPHA6, NCAPG, PDLIM3, RUFY3, CHMP5, CBL, TENM4, PCSK5, PTPN13, EEA1, KHDRBS2, VWA8, SUCO, CFAP300, LMBRD2, EZH2, TMX1, EXOC6B, LMBR1, GNB4, MCM3AP, MON2, UHRF2, CHD1, DNAH5, CEP112, ASXL3, TNPO2, LRCH2, HPRT1, LDAH, AKAP12, UCHL5, BMP2K, ARID4A, SMOC1, LIFR, RBM26, CALCRL, WDFY1, ABCA3, EIF4E3, TRIM33, MLYCD, LCOR, FUT8, SLCO5A1, PUM3, ARHGEF12, CDC14A, UBR2, ATG5, ARPP21, SMO, SNTG2, FAIM, PRDM2, DZIP1, TEX9, MGAT5, LPXN, NMRAL1, JMJD1C, BICD1, PPP2R1B, DLG1, MTMR1, CNTRL, TAMM41, RGS22, IARS1, DENND4A, MRTFA, SPATA6, UBAP2, KATNA1, ZNF85, NHSL1, RAB18, MALT1, COG2, PRIM2, SFMBT1, DEPDC5, UBE3D, CTCF, ROBO1, RNF170, GMIP, ADGRL3, USP45, SEPTIN11, EPB41L4A, CDYL, TNPO3, DOCK4, ADAM23, PPM1A, SYF2, SIPA1L3, NRXN1, ARMC8, FAM114A2, TP53BP2, TDRD3, CEP128, NR3C1, TIAM1, MCCC1, RIC8B, TRPS1, STRBP, PDE5A, CEP162, TMEM131L, TRIM72, KMT2E, NOL10, KIF3A, HECTD1, AGFG1, SEPTIN6, TLK1, PTPRR, REV1, NEK4, ARCN1, CD2AP, FNBP1, MVB12B, MIPOL1, PIK3C3, RACGAP1, G3BP1, PPIL4, REV3L, TRAPPC11, MAP3K13, IQUB, PDE4B, AKR1A1, PTTG1IP, LTBP1, SNX2, CASD1, USP22, PIP4K2B, DCAF5, NDUFA10, SOS1, KPNA3, BCAT1, PTN, CDK17, MRRF, FNTA, ZNF133, PIBF1, DNMT3B, DHDDS, ZDBF2, GPR137B, TSEN2, AGPS, SATB1, CNOT4, STAU1, TMEM132D, USH2A, DMXL2, VAPB, HUWE1, UGGT1, TACR3, CAMTA1, SSX2IP, SEC11A, PARP2, RUFY2, BCR, RNF150, ATP5F1C, NADK2, WDR7, KIF3B, RNF138, GFPT2, TCTN1, HBS1L, TXLNG, RNF24, USP14, GRIP1, SAAL1, TSGA10, CARNMT1, TCF4, VPS35, MKLN1, RILPL1, IMPG2, TANGO6, RNF19B, LEMD1

Column: 401_2021_2306_MOESM10_ESM.xlsx-WNT_circRNA_biomarkers-Gene
Caption: Supplementary file10 (XLSX 26 KB)
Genes (43): LDLRAD3, CACHD1, ARHGAP32, EPHA3, PDE11A, CALCRL, ATP8A1, PATJ, LEF1, CCDC148, KREMEN1, DLG1, EPHA7, ST6GAL2, APP, SYT14, COLEC12, MID1, SRCAP, TRPM3, SLC39A8, PRELID2, ZMAT4, TBCK, CRBN, SIPA1L2, KCNH5, IFT57, TMEM132C, AXIN2, TENM3, RSRC1, RUNX2, PLCB1, PARD3B, TLK1, FAT3, CEP112, PAX3, PAPSS1, ROBO2, GAD1, CEMIP2

Column: 401_2021_2306_MOESM11_ESM.xlsx-SHH_circRNA_biomarkers-Gene
Caption: Supplementary file11 (XLSX 10 KB)
Genes (6): NDST3, PSD3, CRPPA, CCSER2, SEPTIN10, ADAMTS6
